Gene lists read by software from the paper's tables and supplementary files (Rummagene). Names were converted to human gene symbols, whatever the organism studied; row order is not kept.

Genes (14): ARID2 CBL CHEK2 ERBB2 FGFR3 HLA-A KDR MED12 NBN PALB2 POLQ RHOA SMO TSC1
Column: 12022_2024_9826_MOESM1_ESM.pdf-0-AKT1

Genes (14): ASXL1 CCND1 CIITA ERBB3 FGFR4 HLA-B KIT MEN1 NF1 PBRM1 PPP2R1A RNF43 SOCS1 TSC2
Column: 12022_2024_9826_MOESM1_ESM.pdf-0-AKT2

Genes (14): ATM CCND3 CREBBP ERBB4 GATA3 HLA-C KLF4 MET NF2 PDCD1LG2 PTCH1 ROS1 SPOP U2AF1
Column: 12022_2024_9826_MOESM1_ESM.pdf-0-AKT3

Genes (14): ATR CD274 CTCF ERG GNA11 HNF1A KMT2A MLH1 NFE2L2 PDGFRA PTEN RPL5 STAG1 VHL
Column: 12022_2024_9826_MOESM1_ESM.pdf-0-ALK

Genes (14): ATRX CD58 CTNNB1 ESR1 GNAQ HRAS KRAS MSH2 NOTCH1 PDGFRB PTPN11 RUNX1 STAG2 WT1
Column: 12022_2024_9826_MOESM1_ESM.pdf-0-AMER1

Genes (13): B2M CDK12 DAXX ETV6 GNAS IDH1 MAP2K1 MSH6 NOTCH2 PHF6 RAC1 SETBP1 STAT3
Column: 12022_2024_9826_MOESM1_ESM.pdf-0-APC

Genes (13): BAP1 CDK4 DICER1 EZH2 H3-3A IDH2 MAP2K2 MTOR NOTCH3 PIK3CA RAD21 SETD2 STAT5B
Column: 12022_2024_9826_MOESM1_ESM.pdf-0-APLNR

Genes (13): BLM CDKN1A DNMT3A FAS H3-3B JAK1 MAP2K4 MUTYH NOTCH4 PIK3CB RAD50 SF3B1 STK11
Column: 12022_2024_9826_MOESM1_ESM.pdf-0-AR

Genes (13): BRAF CDKN1B EGFR FBXW7 H3C2 JAK2 MAP3K1 MYB NPM1 PIK3R1 RAF1 SMAD4 SYK
Column: 12022_2024_9826_MOESM1_ESM.pdf-0-ARAF

Genes (13): BRCA1 CDKN2A EP300 FGFR1 H3C3 JAK3 MAPK1 MYC NRAS PMS2 RB1 SMARCA4 TGFBR2
Column: 12022_2024_9826_MOESM1_ESM.pdf-0-ARID1A

Genes (13): BRCA2 CDKN2B EPHA3 FGFR2 H3C14 JUN MAX MYCN NTRK1 POLE RET SMARCB1 TP53
Column: 12022_2024_9826_MOESM1_ESM.pdf-0-ARID1B

Genes (7): BRAF CDKN1B EZH2 JAK1 NFE2L2 PTEN TSC1
Column: 12022_2024_9826_MOESM1_ESM.pdf-1-AKT1

Genes (7): BRCA1 CDKN2A FGF19 JAK2 NOTCH1 RAF1 TSC2
Column: 12022_2024_9826_MOESM1_ESM.pdf-1-AKT2

Genes (7): BRCA2 CDKN2B FGFR1 JAK3 NOTCH2 RB1 VHL
Column: 12022_2024_9826_MOESM1_ESM.pdf-1-AKT3

Genes (7): CCND1 CIITA FGFR2 JUN NOTCH3 RET YAP1
Column: 12022_2024_9826_MOESM1_ESM.pdf-1-ALK

Genes (6): CCND2 CTNNB1 FGFR3 KIT NOTCH4 SMAD4
Column: 12022_2024_9826_MOESM1_ESM.pdf-1-APC

Genes (6): CCND3 EGFR FGFR4 KRAS NTRK1 SOCS1
Column: 12022_2024_9826_MOESM1_ESM.pdf-1-APLNR

Genes (6): CCNE1 EPHA3 HGF MCL1 PALB2 SRC
Column: 12022_2024_9826_MOESM1_ESM.pdf-1-AR

Genes (6): CD274 ERBB2 HLA-A MDM2 PDCD1LG2 STAT3
Column: 12022_2024_9826_MOESM1_ESM.pdf-1-AURKA

Genes (6): CDK2 ERG HLA-B MET PDGFRA SYK
Column: 12022_2024_9826_MOESM1_ESM.pdf-1-AXL

Genes (6): CDK4 ESR1 HLA-C MLH1 PDGFRB TERT
Column: 12022_2024_9826_MOESM1_ESM.pdf-1-B2M

Genes (6): CDK6 ETV6 IGF1R MYC PIK3CB TP53
Column: 12022_2024_9826_MOESM1_ESM.pdf-1-BCL2

Genes (19): ALK AMER1 ARID1A DAXX EGFR FBXW7 FGFR4 JAK1 KMT2A MEN1 MET MTOR NF1 NOTCH1 NOTCH4 PMS2 POLE ROS1 SF3B1
Column: 12022_2024_9826_MOESM3_ESM.docx-0-Variant_of_uncertain_significance_VUS

Paper: PMC11659356
